Paper: PMC9505913
Gene lists read by software from the paper's tables and supplementary files (Rummagene). Names were converted to human gene symbols, whatever the organism studied; row order is not kept.

Column: Table_1.xlsx-S6-Table_S6_Sequences_of_primer_sets_used_for_quantitative_PCR_in_this_study
Caption: of target genes, which were normalized by GAPDH. The PCR primers are listed in **Supplementary Table S6**  Click here for additional data file
Genes (6): PBK, FTCD, SOCS2, LCAT, KRT17, CBX2
